Paper: PMC11422389
Gene lists read by software from the paper's tables and supplementary files (Rummagene). Names were converted to human gene symbols, whatever the organism studied; row order is not kept.

Column: fnmol-17-1441691.nxml-Table_1-Cytokine
Genes (5): IL15 IL2 IL4 IL7 IL9
